Source: Rummagene, which extracts columns of genes from supplementary tables. Genes are given as human symbols even where the study used another organism, and not in the table's order.

Genes (1181): AATF, ABCD4, ABCE1, ABCF1, ABHD10, ACADVL, ACD, ACIN1, ACP1, ACSL3, ACTN1, ACTN4, ADAM9, ADGRG6, ADGRL1, ADIRF, ADRM1, AGAP3, AGO2, AHCTF1, AK2, AKAP1, AKIRIN1, ALAS1, ALG3, ALKBH2, ALKBH3, AMD1, AMMECR1L, AMPD2, ANKLE2, ANKRD10, ANKRD11, ANKRD17, ANKRD52, ANLN, ANXA1, ANXA11, ANXA2, ANXA5, AP1G1, AP1G2, AP1S3, AP2M1, AP2S1, API5, APRT, APTX, ARFIP2, ARFRP1, ARHGAP11A, ARHGAP12, ARHGAP29, ARHGDIA, ARHGEF11, ARHGEF7, ARIH2, ARL16, ARPP19, ASPH, ASXL1, ATAD3A, ATAD3B, ATF2, ATG12, ATG16L1, ATG3, ATG4B, ATG5, ATP13A3, ATP2A2, ATP2B1, ATP5F1B, ATP5F1C, ATP5ME, ATP5PB, ATP6V0B, ATXN2L, AUP1, AURKB, AXL, AZIN1, BAG6, BAIAP2, BANF1, BAX, BCAR1, BCCIP, BCL2L12, BCL7B, BCL9L, BCLAF1, BCOR, BEX3, BIN3, BIRC5, BLTP2, BOD1, BRD2, BRD8, BRIX1, BRMS1, BSG, BTG3, BTN2A1, BUD23, C11orf58, C18orf21, C19orf53, C1orf35, C8orf33, CALM1, CALM2, CALR, CALU, CAMSAP2, CAP1, CAPRIN1, CASP2, CAV2, CBX6, CCDC47, CCNB1, CCND1, CCND3, CCNE1, CCNJ, CCNT1, CCT2, CCT4, CCT6A, CCT7, CD151, CD44, CD59, CDC123, CDC20, CDC25A, CDC25B, CDC42EP1, CDCA3, CDCA5, CDCA8, CDCP1, CDIPT, CDK1, CDK10, CDK11A, CDK16, CDK2, CDK4, CDR2, CELF1, CENATAC, CERS2, CFAP298, CFL1, CGGBP1, CHAF1A, CHCHD3, CHMP1A, CHMP7, CHORDC1, CHTF18, CHTF8, CHTOP, CIAO1, CIAPIN1, CKAP2, CKAP5, CKB, CLDND1, CLK2, CLPTM1L, CLTC, CLUH, CMC2, CNN2, CNOT1, CNOT7, CNOT8, CNOT9, COASY, COPB2, COPRS, COPS3, COPS6, COXFA4, CPNE1, CPOX, CPSF7, CRAMP1, CREBBP, CRIM1, CSDE1, CSE1L, CSNK1A1, CSNK1D, CSNK2A1, CTBP1, CTBP2, CTDNEP1, CTDP1, CTDSP2, CTNNA1, CTNNB1, CTU2, CUL1, CUL3, CUL4A, CXXC1, CYB5B, CYC1, CYRIB, DALRD3, DAZAP1, DBF4, DBN1, DBR1, DCAF8, DCBLD2, DCUN1D5, DDA1, DDB1, DDOST, DDR1, DDT, DDX11, DDX21, DDX39A, DDX42, DDX47, DDX5, DDX54, DDX55, DEF8, DENND4B, DEPDC1, DHPS, DHX30, DHX33, DHX57, DHX9, DICER1, DIS3, DKC1, DLG1, DMAC2, DMWD, DNAAF5, DNAJA1, DNAJB6, DNAJC2, DNAJC8, DNMT1, DONSON, DPH2, DPP7, DROSHA, DST, DTL, DUS1L, DUS3L, DUSP11, DVL1, DYNC2I2, DYNLL2, DYRK1A, DYRK2, E2F4, E2F6, EAF1, EDRF1, EEF1D, EFCAB14, EFHD2, EFTUD2, EHMT1, EHMT2, EI24, EIF1, EIF1AD, EIF1AX, EIF2A, EIF2AK4, EIF3A, EIF3B, EIF3E, EIF3G, EIF3H, EIF3I, EIF3L, EIF3M, EIF4A2, EIF4A3, EIF4B, EIF4E2, EIF4G1, EIF4G2, EIF4H, EIF5, EIF6, ELF2, ELK1, ELOB, ELOC, ELP2, EMC1, EME1, ENAH, ENC1, ENKD1, ENOPH1, ENTR1, EP300, EP400, EPHA2, EPN1, ERBIN, ERCC1, EREG, ERF, ERRFI1, ESPL1, ESRP2, ESYT1, EWSR1, EXOC7, EXOSC10, EXOSC2, EXOSC3, EXOSC8, EXOSC9, EZH2, F3, FAM120A, FAM120AOS, FAM204A, FAM32A, FAM3C, FANCA, FANCG, FAR1, FASTK, FASTKD1, FASTKD4, FAT1, FBRSL1, FBXO7, FBXO9, FHL2, FIGNL1, FKBP10, FLAD1, FLII, FLNA, FOSL1, FOXK2, FOXM1, FUBP1, FUS, FXR1, FYRD1, G2E3, G3BP1, G3BP2, GADD45A, GAK, GAL, GAS2L1, GAS2L3, GAS6, GCN1, GDI1, GEMIN7, GGA3, GGCT, GIPC1, GLS, GLT8D1, GLYR1, GMPPB, GNAS, GNB2, GNG5, GNL3, GOLT1B, GPATCH4, GPBP1, GPBP1L1, GPS1, GPX4, GRAMD1A, GRB2, GRHPR, GRINA, GRK2, GRK6, GSPT1, GSTP1, GTF3A, GTSF1, GUCD1, GUK1, GZF1, HARS1, HARS2, HBS1L, HDAC10, HDAC7, HDGF, HDLBP, HECTD1, HERPUD1, HGS, HIRIP3, HJURP, HLA-A, HLA-E, HM13, HMCES, HMG20B, HMGA2, HMGB1, HMGCR, HMGCS1, HMGN1, HNRNPA2B1, HNRNPA3, HNRNPAB, HNRNPC, HNRNPD, HNRNPDL, HNRNPF, HNRNPH1, HNRNPH3, HNRNPK, HNRNPL, HNRNPM, HNRNPR, HNRNPU, HP1BP3, HRAS, HSD17B10, HSF1, HSPA14, HSPA9, HSPH1, HTATSF1, HTRA2, IARS1, IDH3B, IFRD2, IGF2BP2, ILF3, IMPDH1, INF2, INO80E, INTS11, IPO4, IPO5, IPO7, IQCB1, IRAK1, IRF3, ISCU, IST1, ISYNA1, ITGA3, ITGA6, ITPRID2, JAG2, JMJD8, JPT1, KARS1, KAT2A, KAT6A, KCNN4, KCTD3, KDM1A, KDM5A, KHDRBS1, KIF18B, KIF20A, KIF23, KITLG, KLHDC4, KMT2B, KMT2D, KMT5A, KMT5B, KNOP1, KNSTRN, KPNA4, KPNB1, KRR1, KRT8, LAMA5, LAMB3, LAMP1, LAMTOR2, LARP1, LARP4B, LBR, LDLR, LENG8, LGALS8, LMF2, LMNB2, LRPPRC, LRRC42, LRRC45, LRWD1, LSM12, LSM14B, LTBP3, LTBR, LUC7L3, LYAR, LYPLA2, MAD2L1, MAEA, MAK16, MALT1, MAPK11, MAPK12, MAPK13, MAPK1IP1L, MARCHF6, MARCHF7, MARK2, MARK3, MATR3, MAZ, MBD1, MBNL1, MBTD1, MCAT, MCL1, MCM10, MCM3AP, MCM4, MCMBP, MCPH1, MCRS1, MDH1, MDH2, MDM4, MED13, MED13L, MED16, MED25, MED6, MET, METTL13, METTL16, METTL26, METTL2A, METTL2B, METTL3, MFN2, MGME1, MIB2, MINK1, MIS12, MISP, MLEC, MLST8, MLXIP, MORF4L1, MORF4L2, MOSPD1, MPRIP, MRM2, MROH6, MRPL14, MRPL17, MRPL2, MRPL20, MRPL22, MRPL3, MRPL33, MRPL4, MRPL43, MRPL51, MRPL52, MRPL53, MRPL55, MRPS15, MRPS18B, MRPS23, MRPS34, MSL1, MSLN, MTAP, MTCH1, MTDH, MTF2, MTHFD2, MTRR, MTUS1, MTX1, MTX3, MYBBP1A, MYEOV, MYG1, MYH10, MYNN, MYO1C, MYO9B, NAB2, NADK, NAP1L4, NAPRT, NASP, NAT9, NAXD, NCAPD3, NCAPG, NCOA4, NDUFA10, NDUFA11, NDUFB10, NDUFB8, NDUFV1, NET1, NEURL4, NF2, NFAT5, NFE2L1, NFKBIB, NIFK, NIP7, NOB1, NOC2L, NOL11, NOL7, NOL8, NOLC1, NOP16, NOP2, NOP53, NOP56, NOP58, NPEPPS, NPM1, NPM3, NR2C2AP, NR4A1, NRBP1, NRDC, NSD2, NSMF, NSUN2, NT5C3A, NTMT1, NUBP2, NUFIP2, NUMA1, NUP50, NUP54, NUP58, NUP85, NUP98, ODC1, ORC1, OTUD6B, OXA1L, OXSR1, P4HB, PABIR2, PABPC1, PABPC4, PAFAH1B1, PAFAH1B2, PAPOLA, PARP2, PAXBP1, PAXX, PCBP2, PCGF3, PCNX3, PCSK7, PDCD11, PDCD2L, PDIA6, PDXDC1, PDZD8, PEA15, PEX5, PFDN2, PFDN5, PGAM5, PGS1, PHF3, PHKG2, PHLDB2, PHRF1, PI4KB, PIEZO1, PIMREG, PIP4K2A, PIP4K2C, PIP5K1A, PISD, PKD1, PKM, PKN2, PLAU, PLCD3, PLEC, PLEKHB2, PLEKHH3, PLK3, PLK4, PLXNB2, PMM2, PNISR, PNKP, PNO1, POGK, POGZ, POLDIP3, POLR1C, POLR2B, POLR2E, POLRMT, POM121, POM121C, POP4, POP5, PPDPF, PPHLN1, PPIA, PPIF, PPP1R12C, PPP1R14B, PPP2R5D, PPP3R1, PPP4C, PPP4R1, PPP4R2, PPP6C, PPP6R1, PPP6R3, PPRC1, PQBP1, PRC1, PRCC, PRDX2, PREB, PRORP, PROSER1, PRPF19, PRPF38A, PRPF38B, PRPF39, PRPF40A, PRRC1, PRRC2A, PRRC2B, PRRC2C, PSMA4, PSMB5, PSMC5, PSMD14, PSMD4, PTBP1, PTDSS2, PTGES3, PTP4A2, PTPMT1, PTPN23, PTRH2, PTTG1IP, PUF60, PUM1, PUM2, PUS1, PUSL1, PVR, PXN, PYCR1, QRICH1, QSOX2, QTRT2, RAB17, RAB35, RAB5C, RABGGTB, RAC1, RACK1, RAD21, RAD23B, RAD51C, RAF1, RAN, RANBP3, RANGAP1, RANGRF, RASSF1, RAVER1, RBBP5, RBM22, RBM25, RBM26, RBM3, RBM34, RBM38, RBM39, RBM42, RBM5, RBM6, RBM8A, RBPJ, RCC1, RCC2, RECQL4, REEP4, RFC4, RFWD3, RHEB, RHOA, RIF1, RIOK1, RITA1, RLIG1, RMP64, RNF121, RNF181, RNF40, RNF44, RNF7, RNGTT, RNH1, RNPS1, RPL10, RPL24, RPL26, RPL3, RPL30, RPL41, RPL5, RPL7L1, RPL9, RPLP0, RPLP2, RPN2, RPP38, RPRD2, RPS16, RPS2, RPS21, RPS24, RPS3A, RPS5, RPS6KB1, RPS6KB2, RPS9, RPUSD1, RRBP1, RRN3, RSRC2, RSRP1, RTCA, RTN4, RUNX1, RUSC1, RWDD1, S100A4, SAAL1, SAP30BP, SAPCD2, SAR1A, SARNP, SAT1, SAT2, SAV1, SBF1, SCAF1, SCD, SCRIB, SDC4, SDF4, SDHA, SEC16A, SEC61A1, SEH1L, SELENOF, SENP6, SETD4, SETD5, SF1, SF3B2, SF3B3, SF3B6, SH2D3A, SH3GL1, SHC1, SHCBP1, SHMT2, SIGIRR, SIGMAR1, SINHCAF, SIRT7, SLBP, SLC16A3, SLC19A1, SLC20A1, SLC25A11, SLC25A22, SLC25A38, SLC25A39, SLC29A2, SLC2A4RG, SLC35B1, SLC38A2, SLC39A14, SLC39A4, SLC3A2, SLC4A2, SLC52A2, SLC66A2, SLC6A8, SLC71A1, SLC75A1, SLC7A6, SLCO4A1, SLK, SLTM, SLX9, SMARCC2, SMARCD1, SMARCD2, SMC3, SMC4, SMG5, SMG7, SMG9, SMIM7, SMNDC1, SMPD4, SMURF1, SMURF2, SNAPC5, SNF8, SNRNP200, SNRNP70, SNRPB2, SNRPD1, SNRPG, SNW1, SNX17, SNX5, SOCS4, SOD2, SON, SPAG5, SPATS2, SPEG, SPEN, SPINT1, SPOPL, SPOUT1, SRCAP, SREK1, SRM, SRP19, SRP68, SRPRA, SRRM1, SRRM2, SRRT, SRSF1, SRSF10, SRSF11, SRSF2, SRSF4, SRSF7, SS18L1, SSBP4, SSR1, SSR4, ST13, ST14, ST6GALNAC4, STAU1, STK16, STK25, STOML2, STRADA, STRAP, STRN4, SUGP2, SUN1, SUPT4H1, SUPT5H, SURF2, SURF4, SYNCRIP, SYNGR2, SYNRG, SZRD1, TAF1C, TAF1D, TAF2, TARBP2, TASOR2, TATDN2, TBC1D17, TBC1D9B, TBL1XR1, TCEAL8, TCEAL9, TCERG1, TCF20, TCF25, TCF3, TCF7L2, TCOF1, TCP1, TEDC1, TELO2, TEPSIN, TES, TFAM, TFDP1, TFRC, THAP12, THOC2, THOP1, THRAP3, THUMPD3, TIAL1, TIMM17A, TIMM50, TIMM8B, TIMP1, TINAGL1, TINF2, TKT, TLCD3A, TM9SF3, TMEM11, TMEM147, TMEM18, TMEM214, TMEM259, TMEM69, TMEM87A, TMEM9B, TMPO, TNFRSF10B, TNFRSF12A, TNFRSF1A, TNPO1, TNRC6A, TOMM20, TOMM34, TOMM40, TONSL, TOP1, TOPBP1, TOR1AIP2, TPP2, TPR, TPRA1, TPT1, TPX2, TRA2B, TRABD, TRAF7, TRAPPC1, TRIM25, TRIM27, TRIM28, TRIM65, TRIP10, TRIP12, TRMT1, TRMU, TSFM, TSN, TSPAN5, TSR1, TSR3, TTF2, TTI2, TUBB4B, TUBB6, TUT1, TXLNA, TXNL4A, TXNRD1, U2AF1, U2AF1L4, U2AF2, UBA1, UBA2, UBAP1, UBAP2L, UBC, UBE2C, UBE2J2, UBE2O, UBE2Q1, UBE2R2, UBE2T, UBE2Z, UBE4A, UBL5, UBN1, UBTF, UBXN6, UHRF1, ULK3, UNC119, UPP1, UQCC1, URI1, USF2, USP10, USP14, USP3, USP34, USP47, UTP4, VARS1, VCAN, VCF1, VDAC3, VEGFA, VPS35, VTA1, WAC, WDR1, WDR18, WDR26, WDR33, WDR35, WDR36, WDR43, WDR45B, WDR74, WDR75, WDR90, XPO1, XPO6, XRCC6, XRN2, YAP1, YBX3, YDJC, YME1L1, YTHDF2, YTHDF3, YWHAB, YWHAE, YWHAZ, ZBTB35, ZC3H18, ZDHHC7, ZDHHC8, ZFAND1, ZMYND8, ZNF142, ZNF146, ZNF195, ZNF207, ZNF263, ZNF3, ZNF317, ZNF384, ZNF451, ZNF598, ZNF655, ZNF669, ZNF692, ZNF706, ZNG1A, ZSCAN25
Column: ncomms15522-s7.xlsx-genes_list-HPS1
Caption: Supplementary Data 6List of Genes with significant Intron Retention events in E7107 treated PHF5A WT cell lines and significant Exon Skipping events in E7107 treated PHF5A Y36C cell lines

Genes (984): AATF, ABCD4, ABCE1, ABCF1, ABHD10, ACADVL, ACD, ACIN1, ACP1, ACSL3, ACTN1, ACTN4, ADAM9, ADGRG6, ADGRL1, ADRM1, AGAP3, AHCTF1, AK2, AKAP1, AKIRIN1, ALAS1, ALG3, ALKBH2, ALKBH3, AMD1, AMMECR1L, AMPD2, ANKLE2, ANKRD10, ANKRD11, ANKRD17, ANKRD52, ANLN, ANXA1, ANXA11, ANXA2, ANXA5, AP1G1, AP2M1, AP2S1, API5, APRT, APTX, ARFIP2, ARFRP1, ARHGAP11A, ARHGAP12, ARHGAP29, ARHGDIA, ARHGEF11, ARHGEF7, ARIH2, ARL16, ARPP19, ASPH, ASXL1, ATAD3A, ATAD3B, ATG12, ATG4B, ATG5, ATP13A3, ATP2A2, ATP2B1, ATP5F1C, ATP5ME, ATP5PB, ATP6V0B, ATXN2L, AUP1, AURKB, AXL, AZIN1, BAIAP2, BANF1, BAX, BCAR1, BCCIP, BCL2L12, BCL7B, BCL9L, BCLAF1, BCOR, BEX3, BIN3, BOD1, BRD2, BRD8, BRIX1, BRMS1, BSG, BTG3, BUD23, C11orf58, C18orf21, C1orf35, C8orf33, CALM1, CALR, CALU, CAP1, CBX6, CCDC47, CCNB1, CCND1, CCND3, CCNE1, CCNJ, CCNT1, CCT2, CCT4, CCT6A, CCT7, CD151, CD44, CD59, CDC123, CDC20, CDC25A, CDC25B, CDC42EP1, CDCA3, CDCA5, CDCA8, CDCP1, CDIPT, CDK1, CDK10, CDK16, CDK2, CDK4, CELF1, CENATAC, CFL1, CGGBP1, CHAF1A, CHCHD3, CHMP1A, CHMP7, CHORDC1, CHTF18, CHTF8, CIAO1, CIAPIN1, CKAP2, CKAP5, CKB, CLDND1, CLK2, CLPTM1L, CLTC, CNN2, CNOT1, CNOT7, CNOT8, CNOT9, COPB2, COPS3, COPS6, COXFA4, CPOX, CPSF7, CREBBP, CRIM1, CSE1L, CSNK1A1, CSNK1D, CSNK2A1, CTBP1, CTBP2, CTDP1, CTDSP2, CTNNA1, CTNNB1, CTU2, CUL1, CUL3, CUL4A, CXXC1, CYB5B, CYC1, CYRIB, DALRD3, DAZAP1, DBF4, DBN1, DBR1, DCBLD2, DCUN1D5, DDA1, DDB1, DDOST, DDR1, DDX11, DDX21, DDX42, DDX5, DDX54, DDX55, DEF8, DENND4B, DEPDC1, DHPS, DHX30, DHX33, DHX57, DICER1, DIS3, DLG1, DMAC2, DNAAF5, DNAJA1, DNAJB6, DNAJC2, DNAJC8, DPH2, DPP7, DTL, DUS1L, DUSP11, DVL1, DYNC2I2, DYNLL2, DYRK1A, DYRK2, E2F4, E2F6, EAF1, EDRF1, EFHD2, EFTUD2, EHMT1, EHMT2, EI24, EIF1, EIF1AD, EIF1AX, EIF2A, EIF2AK4, EIF3B, EIF3E, EIF3G, EIF3H, EIF3I, EIF3L, EIF3M, EIF4A2, EIF4A3, EIF4B, EIF4E2, EIF4G1, EIF4H, ELF2, ELK1, ELOB, ELOC, ELP2, EME1, ENAH, ENC1, ENOPH1, ENTR1, EP300, EP400, EPHA2, EPN1, ERBIN, ERCC1, EREG, ERRFI1, ESPL1, ESRP2, ESYT1, EWSR1, EXOC7, EXOSC10, EXOSC2, EXOSC8, EXOSC9, EZH2, F3, FAM120A, FAM120AOS, FAM133B, FAM32A, FAM3C, FANCA, FANCG, FAR1, FASTK, FASTKD1, FASTKD4, FAT1, FBRSL1, FBXO7, FBXO9, FHL2, FIGNL1, FKBP10, FLAD1, FLII, FLNA, FOSL1, FOXK2, FOXM1, FUBP1, FUS, FXR1, FYRD1, G2E3, G3BP1, G3BP2, GADD45A, GAK, GAL, GAS2L1, GAS6, GDI1, GEMIN7, GGA3, GGCT, GIPC1, GLS, GLT8D1, GLYR1, GNAS, GNB2, GOLT1B, GPATCH4, GPBP1, GPBP1L1, GPS1, GPX4, GRAMD1A, GRB2, GRHPR, GRINA, GRK2, GRK6, GSPT1, GSTP1, GTF3A, GTSF1, GUK1, GZF1, HARS1, HDAC7, HDGF, HDLBP, HECTD1, HERPUD1, HIRIP3, HJURP, HLA-E, HMG20B, HMGA2, HMGB1, HMGCR, HMGCS1, HMGN1, HNRNPA1, HNRNPA2B1, HNRNPA3, HNRNPAB, HNRNPC, HNRNPD, HNRNPF, HNRNPH1, HNRNPH3, HNRNPK, HNRNPM, HNRNPR, HP1BP3, HRAS, HSD17B10, HSF1, HSPA14, HSPH1, HTATSF1, HTRA2, IARS1, IDH3B, IFRD2, IGF2BP2, ILF3, IMPDH1, INF2, INO80E, INTS11, IPO5, IPO7, IQCB1, IRAK1, IRF3, ISCU, ISYNA1, ITGA3, ITGA6, ITPRID2, JMJD8, JPT1, KARS1, KAT2A, KCNN4, KCTD3, KDM1A, KDM5A, KHDRBS1, KIF18B, KIF20A, KIF23, KITLG, KLHDC4, KMT5A, KMT5B, KPNA4, KPNB1, KRR1, KRT8, LAMA5, LAMB3, LAMP1, LARP1, LARP4B, LBR, LDLR, LENG8, LGALS8, LMF2, LRPPRC, LRRC42, LRRC45, LRWD1, LSM12, LSM14B, LTBP3, LTBR, LUC7L3, LYAR, LYPLA2, MAD2L1, MAEA, MAK16, MALT1, MAPK11, MAPK13, MAPK1IP1L, MARCHF6, MARCHF7, MARK2, MARK3, MAZ, MBD1, MBNL1, MBTD1, MCAT, MCL1, MCM10, MCM3AP, MCM4, MCPH1, MCRS1, MDH1, MDH2, MDM4, MED13, MED13L, MED16, MED25, MED6, MET, METTL26, METTL2A, METTL3, MFN2, MIB2, MINK1, MIS12, MLEC, MLST8, MLXIP, MORF4L1, MORF4L2, MOSPD1, MPRIP, MRM2, MRPL14, MRPL17, MRPL2, MRPL20, MRPL22, MRPL3, MRPL33, MRPL4, MRPL43, MRPL51, MRPL52, MRPL55, MRPS15, MRPS18B, MRPS23, MRPS34, MSL1, MSLN, MTCH1, MTDH, MTF2, MTHFD2, MTRR, MTUS1, MTX3, MYBBP1A, MYEOV, MYH10, MYNN, MYO1C, MYO9B, NAB2, NADK, NAP1L4, NASP, NAT9, NCAPD3, NCAPG, NDUFA10, NDUFB10, NDUFV1, NET1, NF2, NFAT5, NFE2L1, NFKBIB, NIFK, NIP7, NOB1, NOC2L, NOL11, NOL7, NOL8, NOLC1, NOP16, NOP2, NOP56, NPEPPS, NPM1, NPM3, NR2C2AP, NR4A1, NRBP1, NRDC, NSUN2, NUBP2, NUFIP2, NUMA1, NUP50, NUP54, NUP58, NUP85, NUP98, ODC1, OTUD6B, OXA1L, OXSR1, P4HB, PABIR2, PABPC1, PAFAH1B1, PAFAH1B2, PAPOLA, PARP2, PAXX, PCGF3, PCNX3, PCSK7, PDCD11, PDIA6, PDXDC1, PDZD8, PEA15, PEX5, PFDN2, PGS1, PHF3, PHRF1, PI4KB, PIMREG, PIP4K2A, PIP4K2C, PIP5K1A, PISD, PKD1, PKN2, PLAU, PLCD3, PLEC, PLEKHB2, PLEKHH3, PLK3, PLK4, PLXNB2, PMM2, PNO1, POGK, POGZ, POLDIP3, POLR1C, POLR2B, POLR2E, POLRMT, POM121, POM121C, POP4, POP5, PPDPF, PPHLN1, PPIA, PPIF, PPP1R12C, PPP1R14B, PPP2R5D, PPP4C, PPP4R1, PPP6C, PPP6R3, PPRC1, PQBP1, PRC1, PRCC, PRDX2, PREB, PRPF19, PRPF38A, PRPF38B, PRPF39, PRPF40A, PRRC1, PSMA4, PSMB5, PSMC5, PSMD14, PSMD4, PTBP1, PTDSS2, PTGES3, PTP4A2, PTPN23, PTRH2, PTTG1IP, PUF60, PUM1, PUM2, PUS1, PUSL1, PVR, PXN, QRICH1, QSOX2, QTRT2, RAB17, RAB35, RAB5C, RAC1, RAD21, RAD23B, RAD51C, RAF1, RAN, RANBP3, RANGAP1, RANGRF, RASSF1, RBBP5, RBM22, RBM25, RBM26, RBM3, RBM38, RBM39, RBM42, RBM8A, RBPJ, RCC2, RECQL4, REEP4, RFC4, RFWD3, RHEB, RHOA, RIF1, RIOK1, RITA1, RLIG1, RMP64, RNF121, RNF181, RNF40, RNF44, RNF7, RNGTT, RNH1, RNPS1, RPL24, RPL26, RPL3, RPL7L1, RPL9, RPN2, RPP38, RPRD2, RPS16, RPS21, RPS24, RPS5, RPS6KB1, RPS6KB2, RPS9, RPUSD1, RRBP1, RRN3, RSRC2, RSRP1, RTN4, RUNX1, RUSC1, RWDD1, SAAL1, SAP30BP, SAT1, SAT2, SAV1, SBF1, SCAF1, SCD, SCRIB, SDC4, SDF4, SDHA, SEC16A, SEC61A1, SEH1L, SELENOF, SENP6, SETD4, SETD5, SF1, SF3B2, SF3B3, SF3B6, SH2D3A, SH3GL1, SHCBP1, SHMT2, SIGIRR, SIGMAR1, SINHCAF, SIRT7, SLBP, SLC16A3, SLC19A1, SLC20A1, SLC25A11, SLC25A22, SLC25A38, SLC25A39, SLC29A2, SLC35B1, SLC38A2, SLC39A14, SLC39A4, SLC3A2, SLC4A2, SLC66A2, SLC6A8, SLC71A1, SLC75A1, SLCO4A1, SLK, SLTM, SMARCC2, SMARCD1, SMARCD2, SMC3, SMC4, SMG5, SMG7, SMNDC1, SMPD4, SMURF1, SMURF2, SNAPC5, SNF8, SNRNP200, SNRNP70, SNRPB2, SNRPD1, SNRPG, SNW1, SNX17, SOCS4, SOD2, SON, SPATS2, SPEG, SPEN, SPINT1, SPOPL, SPOUT1, SRM, SRP68, SRPRA, SRRM1, SRRM2, SRRT, SRSF1, SRSF10, SRSF11, SRSF2, SRSF4, SRSF7, SS18L1, SSBP4, SSR4, ST13, ST6GALNAC4, STAU1, STK16, STK25, STOML2, STRAP, STRN4, SUPT4H1, SUPT5H, SURF4, SYNCRIP, SYNGR2, SYNRG, TAF1C, TAF2, TARBP2, TBC1D17, TBL1XR1, TCEAL8, TCEAL9, TCERG1, TCF20, TCF3, TCF7L2, TCOF1, TELO2, TES, TFAM, TFDP1, TFRC, THAP12, THOC2, THOP1, THRAP3, THUMPD3, TIAL1, TIMM17A, TIMM50, TIMM8B, TIMP1, TINAGL1, TINF2, TKT, TLCD3A, TM9SF3, TMEM11, TMEM147, TMEM18, TMEM214, TMEM69, TMEM87A, TMEM9B, TMPO, TNFRSF10B, TNFRSF12A, TNPO1, TNRC6A, TOMM34, TOMM40, TOP1, TOPBP1, TOR1AIP2, TPP2, TPR, TPRA1, TPX2, TRA2B, TRABD, TRAF7, TRIM25, TRIM27, TRIM28, TRIM65, TRIP10, TRIP12, TRIP6, TRMT1, TRMU, TSN, TSPAN5, TSR1, TTF2, TUBB6, TXLNA, TXNL4A, TXNRD1, U2AF1, U2AF2, UBA2, UBAP1, UBAP2L, UBE2C, UBE2J2, UBE2O, UBE2Q1, UBE2R2, UBE2T, UBE2Z, UBL5, UBN1, UBTF, UBXN6, UHRF1, ULK3, UNC119, UPP1, USF2, USP10, USP14, USP3, USP34, USP47, UTP4, VARS1, VCAN, VCF1, VDAC3, VEGFA, VPS35, VTA1, WAC, WDR1, WDR18, WDR26, WDR35, WDR36, WDR43, WDR75, WDR90, XPO1, XPO6, XRCC6, XRN2, YAP1, YDJC, YME1L1, YTHDF2, YTHDF3, YWHAB, YWHAE, YWHAZ, ZBTB35, ZC3H18, ZDHHC7, ZDHHC8, ZMYND8, ZNF142, ZNF146, ZNF195, ZNF207, ZNF263, ZNF3, ZNF317, ZNF384, ZNF598, ZNF655, ZNF669, ZNF692, ZNF706, ZNG1A
Column: ncomms15522-s7.xlsx-WT_intronRetention_Metadata-gene_symbols
Caption: Supplementary Data 6List of Genes with significant Intron Retention events in E7107 treated PHF5A WT cell lines and significant Exon Skipping events in E7107 treated PHF5A Y36C cell lines

Genes (1182): AATF, ABCD4, ABCE1, ABCF1, ABHD10, ACADVL, ACD, ACIN1, ACP1, ACSL3, ACTN1, ACTN4, ADAM9, ADGRG6, ADGRL1, ADIRF, ADRM1, AGAP3, AGO2, AHCTF1, AK2, AKAP1, AKIRIN1, ALAS1, ALG3, ALKBH2, ALKBH3, AMD1, AMMECR1L, AMPD2, ANKLE2, ANKRD10, ANKRD11, ANKRD17, ANKRD52, ANLN, ANXA1, ANXA11, ANXA2, ANXA5, AP1G1, AP1G2, AP1S3, AP2M1, AP2S1, API5, APRT, APTX, ARFIP2, ARFRP1, ARHGAP11A, ARHGAP12, ARHGAP29, ARHGDIA, ARHGEF11, ARHGEF7, ARIH2, ARL16, ARPP19, ASPH, ASXL1, ATAD3A, ATAD3B, ATF2, ATG12, ATG16L1, ATG3, ATG4B, ATG5, ATP13A3, ATP2A2, ATP2B1, ATP5F1B, ATP5F1C, ATP5ME, ATP5PB, ATP6V0B, ATXN2L, AUP1, AURKB, AXL, AZIN1, BAG6, BAIAP2, BANF1, BAX, BCAR1, BCCIP, BCL2L12, BCL7B, BCL9L, BCLAF1, BCOR, BEX3, BIN3, BIRC5, BLTP2, BOD1, BRD2, BRD8, BRIX1, BRMS1, BSG, BTG3, BTN2A1, BUD23, C11orf58, C18orf21, C19orf53, C1orf35, C8orf33, CALM1, CALM2, CALR, CALU, CAMSAP2, CAP1, CAPRIN1, CASP2, CAV2, CBX6, CCDC47, CCNB1, CCND1, CCND3, CCNE1, CCNJ, CCNT1, CCT2, CCT4, CCT6A, CCT7, CD151, CD44, CD59, CDC123, CDC20, CDC25A, CDC25B, CDC42EP1, CDCA3, CDCA5, CDCA8, CDCP1, CDIPT, CDK1, CDK10, CDK11A, CDK16, CDK2, CDK4, CDR2, CELF1, CENATAC, CERS2, CFAP298, CFL1, CGGBP1, CHAF1A, CHCHD3, CHMP1A, CHMP7, CHORDC1, CHTF18, CHTF8, CHTOP, CIAO1, CIAPIN1, CKAP2, CKAP5, CKB, CLDND1, CLK2, CLPTM1L, CLTC, CLUH, CMC2, CNN2, CNOT1, CNOT7, CNOT8, CNOT9, COASY, COPB2, COPRS, COPS3, COPS6, COXFA4, CPNE1, CPOX, CPSF7, CRAMP1, CREBBP, CRIM1, CSDE1, CSE1L, CSNK1A1, CSNK1D, CSNK2A1, CTBP1, CTBP2, CTDNEP1, CTDP1, CTDSP2, CTNNA1, CTNNB1, CTU2, CUL1, CUL3, CUL4A, CXXC1, CYB5B, CYC1, CYRIB, DALRD3, DAZAP1, DBF4, DBN1, DBR1, DCAF8, DCBLD2, DCUN1D5, DDA1, DDB1, DDOST, DDR1, DDT, DDX11, DDX21, DDX39A, DDX42, DDX47, DDX5, DDX54, DDX55, DEF8, DENND4B, DEPDC1, DHPS, DHX30, DHX33, DHX57, DHX9, DICER1, DIS3, DKC1, DLG1, DMAC2, DMWD, DNAAF5, DNAJA1, DNAJB6, DNAJC2, DNAJC8, DNMT1, DONSON, DPH2, DPP7, DROSHA, DST, DTL, DUS1L, DUS3L, DUSP11, DVL1, DYNC2I2, DYNLL2, DYRK1A, DYRK2, E2F4, E2F6, EAF1, EDRF1, EEF1D, EFCAB14, EFHD2, EFTUD2, EHMT1, EHMT2, EI24, EIF1, EIF1AD, EIF1AX, EIF2A, EIF2AK4, EIF3A, EIF3B, EIF3E, EIF3G, EIF3H, EIF3I, EIF3L, EIF3M, EIF4A2, EIF4A3, EIF4B, EIF4E2, EIF4G1, EIF4G2, EIF4H, EIF5, EIF6, ELF2, ELK1, ELOB, ELOC, ELP2, EMC1, EME1, ENAH, ENC1, ENKD1, ENOPH1, ENTR1, EP300, EP400, EPHA2, EPN1, ERBIN, ERCC1, EREG, ERF, ERRFI1, ESPL1, ESRP2, ESYT1, EWSR1, EXOC7, EXOSC10, EXOSC2, EXOSC3, EXOSC8, EXOSC9, EZH2, F3, FAM120A, FAM120AOS, FAM204A, FAM32A, FAM3C, FANCA, FANCG, FAR1, FASTK, FASTKD1, FASTKD4, FAT1, FBRSL1, FBXO7, FBXO9, FHL2, FIGNL1, FKBP10, FLAD1, FLII, FLNA, FOSL1, FOXK2, FOXM1, FUBP1, FUS, FXR1, FYRD1, G2E3, G3BP1, G3BP2, GADD45A, GAK, GAL, GAS2L1, GAS2L3, GAS6, GCN1, GDI1, GEMIN7, GGA3, GGCT, GIPC1, GLS, GLT8D1, GLYR1, GMPPB, GNAS, GNB2, GNG5, GNL3, GOLT1B, GPATCH4, GPBP1, GPBP1L1, GPS1, GPX4, GRAMD1A, GRB2, GRHPR, GRINA, GRK2, GRK6, GSPT1, GSTP1, GTF3A, GTSF1, GUCD1, GUK1, GZF1, HARS1, HARS2, HBS1L, HDAC10, HDAC7, HDGF, HDLBP, HECTD1, HERPUD1, HGS, HIRIP3, HJURP, HLA-A, HLA-E, HM13, HMCES, HMG20B, HMGA2, HMGB1, HMGCR, HMGCS1, HMGN1, HNRNPA2B1, HNRNPA3, HNRNPAB, HNRNPC, HNRNPD, HNRNPDL, HNRNPF, HNRNPH1, HNRNPH3, HNRNPK, HNRNPL, HNRNPM, HNRNPR, HNRNPU, HP1BP3, HPS1, HRAS, HSD17B10, HSF1, HSPA14, HSPA9, HSPH1, HTATSF1, HTRA2, IARS1, IDH3B, IFRD2, IGF2BP2, ILF3, IMPDH1, INF2, INO80E, INTS11, IPO4, IPO5, IPO7, IQCB1, IRAK1, IRF3, ISCU, IST1, ISYNA1, ITGA3, ITGA6, ITPRID2, JAG2, JMJD8, JPT1, KARS1, KAT2A, KAT6A, KCNN4, KCTD3, KDM1A, KDM5A, KHDRBS1, KIF18B, KIF20A, KIF23, KITLG, KLHDC4, KMT2B, KMT2D, KMT5A, KMT5B, KNOP1, KNSTRN, KPNA4, KPNB1, KRR1, KRT8, LAMA5, LAMB3, LAMP1, LAMTOR2, LARP1, LARP4B, LBR, LDLR, LENG8, LGALS8, LMF2, LMNB2, LRPPRC, LRRC42, LRRC45, LRWD1, LSM12, LSM14B, LTBP3, LTBR, LUC7L3, LYAR, LYPLA2, MAD2L1, MAEA, MAK16, MALT1, MAPK11, MAPK12, MAPK13, MAPK1IP1L, MARCHF6, MARCHF7, MARK2, MARK3, MATR3, MAZ, MBD1, MBNL1, MBTD1, MCAT, MCL1, MCM10, MCM3AP, MCM4, MCMBP, MCPH1, MCRS1, MDH1, MDH2, MDM4, MED13, MED13L, MED16, MED25, MED6, MET, METTL13, METTL16, METTL26, METTL2A, METTL2B, METTL3, MFN2, MGME1, MIB2, MINK1, MIS12, MISP, MLEC, MLST8, MLXIP, MORF4L1, MORF4L2, MOSPD1, MPRIP, MRM2, MROH6, MRPL14, MRPL17, MRPL2, MRPL20, MRPL22, MRPL3, MRPL33, MRPL4, MRPL43, MRPL51, MRPL52, MRPL53, MRPL55, MRPS15, MRPS18B, MRPS23, MRPS34, MSL1, MSLN, MTAP, MTCH1, MTDH, MTF2, MTHFD2, MTRR, MTUS1, MTX1, MTX3, MYBBP1A, MYEOV, MYG1, MYH10, MYNN, MYO1C, MYO9B, NAB2, NADK, NAP1L4, NAPRT, NASP, NAT9, NAXD, NCAPD3, NCAPG, NCOA4, NDUFA10, NDUFA11, NDUFB10, NDUFB8, NDUFV1, NET1, NEURL4, NF2, NFAT5, NFE2L1, NFKBIB, NIFK, NIP7, NOB1, NOC2L, NOL11, NOL7, NOL8, NOLC1, NOP16, NOP2, NOP53, NOP56, NOP58, NPEPPS, NPM1, NPM3, NR2C2AP, NR4A1, NRBP1, NRDC, NSD2, NSMF, NSUN2, NT5C3A, NTMT1, NUBP2, NUFIP2, NUMA1, NUP50, NUP54, NUP58, NUP85, NUP98, ODC1, ORC1, OTUD6B, OXA1L, OXSR1, P4HB, PABIR2, PABPC1, PABPC4, PAFAH1B1, PAFAH1B2, PAPOLA, PARP2, PAXBP1, PAXX, PCBP2, PCGF3, PCNX3, PCSK7, PDCD11, PDCD2L, PDIA6, PDXDC1, PDZD8, PEA15, PEX5, PFDN2, PFDN5, PGAM5, PGS1, PHF3, PHKG2, PHLDB2, PHRF1, PI4KB, PIEZO1, PIMREG, PIP4K2A, PIP4K2C, PIP5K1A, PISD, PKD1, PKM, PKN2, PLAU, PLCD3, PLEC, PLEKHB2, PLEKHH3, PLK3, PLK4, PLXNB2, PMM2, PNISR, PNKP, PNO1, POGK, POGZ, POLDIP3, POLR1C, POLR2B, POLR2E, POLRMT, POM121, POM121C, POP4, POP5, PPDPF, PPHLN1, PPIA, PPIF, PPP1R12C, PPP1R14B, PPP2R5D, PPP3R1, PPP4C, PPP4R1, PPP4R2, PPP6C, PPP6R1, PPP6R3, PPRC1, PQBP1, PRC1, PRCC, PRDX2, PREB, PRORP, PROSER1, PRPF19, PRPF38A, PRPF38B, PRPF39, PRPF40A, PRRC1, PRRC2A, PRRC2B, PRRC2C, PSMA4, PSMB5, PSMC5, PSMD14, PSMD4, PTBP1, PTDSS2, PTGES3, PTP4A2, PTPMT1, PTPN23, PTRH2, PTTG1IP, PUF60, PUM1, PUM2, PUS1, PUSL1, PVR, PXN, PYCR1, QRICH1, QSOX2, QTRT2, RAB17, RAB35, RAB5C, RABGGTB, RAC1, RACK1, RAD21, RAD23B, RAD51C, RAF1, RAN, RANBP3, RANGAP1, RANGRF, RASSF1, RAVER1, RBBP5, RBM22, RBM25, RBM26, RBM3, RBM34, RBM38, RBM39, RBM42, RBM5, RBM6, RBM8A, RBPJ, RCC1, RCC2, RECQL4, REEP4, RFC4, RFWD3, RHEB, RHOA, RIF1, RIOK1, RITA1, RLIG1, RMP64, RNF121, RNF181, RNF40, RNF44, RNF7, RNGTT, RNH1, RNPS1, RPL10, RPL24, RPL26, RPL3, RPL30, RPL41, RPL5, RPL7L1, RPL9, RPLP0, RPLP2, RPN2, RPP38, RPRD2, RPS16, RPS2, RPS21, RPS24, RPS3A, RPS5, RPS6KB1, RPS6KB2, RPS9, RPUSD1, RRBP1, RRN3, RSRC2, RSRP1, RTCA, RTN4, RUNX1, RUSC1, RWDD1, S100A4, SAAL1, SAP30BP, SAPCD2, SAR1A, SARNP, SAT1, SAT2, SAV1, SBF1, SCAF1, SCD, SCRIB, SDC4, SDF4, SDHA, SEC16A, SEC61A1, SEH1L, SELENOF, SENP6, SETD4, SETD5, SF1, SF3B2, SF3B3, SF3B6, SH2D3A, SH3GL1, SHC1, SHCBP1, SHMT2, SIGIRR, SIGMAR1, SINHCAF, SIRT7, SLBP, SLC16A3, SLC19A1, SLC20A1, SLC25A11, SLC25A22, SLC25A38, SLC25A39, SLC29A2, SLC2A4RG, SLC35B1, SLC38A2, SLC39A14, SLC39A4, SLC3A2, SLC4A2, SLC52A2, SLC66A2, SLC6A8, SLC71A1, SLC75A1, SLC7A6, SLCO4A1, SLK, SLTM, SLX9, SMARCC2, SMARCD1, SMARCD2, SMC3, SMC4, SMG5, SMG7, SMG9, SMIM7, SMNDC1, SMPD4, SMURF1, SMURF2, SNAPC5, SNF8, SNRNP200, SNRNP70, SNRPB2, SNRPD1, SNRPG, SNW1, SNX17, SNX5, SOCS4, SOD2, SON, SPAG5, SPATS2, SPEG, SPEN, SPINT1, SPOPL, SPOUT1, SRCAP, SREK1, SRM, SRP19, SRP68, SRPRA, SRRM1, SRRM2, SRRT, SRSF1, SRSF10, SRSF11, SRSF2, SRSF4, SRSF7, SS18L1, SSBP4, SSR1, SSR4, ST13, ST14, ST6GALNAC4, STAU1, STK16, STK25, STOML2, STRADA, STRAP, STRN4, SUGP2, SUN1, SUPT4H1, SUPT5H, SURF2, SURF4, SYNCRIP, SYNGR2, SYNRG, SZRD1, TAF1C, TAF1D, TAF2, TARBP2, TASOR2, TATDN2, TBC1D17, TBC1D9B, TBL1XR1, TCEAL8, TCEAL9, TCERG1, TCF20, TCF25, TCF3, TCF7L2, TCOF1, TCP1, TEDC1, TELO2, TEPSIN, TES, TFAM, TFDP1, TFRC, THAP12, THOC2, THOP1, THRAP3, THUMPD3, TIAL1, TIMM17A, TIMM50, TIMM8B, TIMP1, TINAGL1, TINF2, TKT, TLCD3A, TM9SF3, TMEM11, TMEM147, TMEM18, TMEM214, TMEM259, TMEM69, TMEM87A, TMEM9B, TMPO, TNFRSF10B, TNFRSF12A, TNFRSF1A, TNPO1, TNRC6A, TOMM20, TOMM34, TOMM40, TONSL, TOP1, TOPBP1, TOR1AIP2, TPP2, TPR, TPRA1, TPT1, TPX2, TRA2B, TRABD, TRAF7, TRAPPC1, TRIM25, TRIM27, TRIM28, TRIM65, TRIP10, TRIP12, TRMT1, TRMU, TSFM, TSN, TSPAN5, TSR1, TSR3, TTF2, TTI2, TUBB4B, TUBB6, TUT1, TXLNA, TXNL4A, TXNRD1, U2AF1, U2AF1L4, U2AF2, UBA1, UBA2, UBAP1, UBAP2L, UBC, UBE2C, UBE2J2, UBE2O, UBE2Q1, UBE2R2, UBE2T, UBE2Z, UBE4A, UBL5, UBN1, UBTF, UBXN6, UHRF1, ULK3, UNC119, UPP1, UQCC1, URI1, USF2, USP10, USP14, USP3, USP34, USP47, UTP4, VARS1, VCAN, VCF1, VDAC3, VEGFA, VPS35, VTA1, WAC, WDR1, WDR18, WDR26, WDR33, WDR35, WDR36, WDR43, WDR45B, WDR74, WDR75, WDR90, XPO1, XPO6, XRCC6, XRN2, YAP1, YBX3, YDJC, YME1L1, YTHDF2, YTHDF3, YWHAB, YWHAE, YWHAZ, ZBTB35, ZC3H18, ZDHHC7, ZDHHC8, ZFAND1, ZMYND8, ZNF142, ZNF146, ZNF195, ZNF207, ZNF263, ZNF3, ZNF317, ZNF384, ZNF451, ZNF598, ZNF655, ZNF669, ZNF692, ZNF706, ZNG1A, ZSCAN25
Column: ncomms15522-s7.xlsx-WT_intronRetention_Metadata-refseq_gene; ncomms15522-s7.xlsx-Y36C_exonSkipping_Metadata-refseq_gene
Caption: Supplementary Data 6List of Genes with significant Intron Retention events in E7107 treated PHF5A WT cell lines and significant Exon Skipping events in E7107 treated PHF5A Y36C cell lines

Paper: PMC5458519 (part 3 of 4)
